Paper: PMC12738478
Source: Rummagene, which extracts columns of genes from supplementary tables. Genes are given as human symbols even where the study used another organism, and not in the table's order.

Column: 12672_2025_Article_4076.nxml-Table_4-Target_mRNA
Genes (5): FGF2 HK2 HMGB1 RNF11 VEGFA
